Paper: PMC12666476
Source: Rummagene, which extracts columns of genes from supplementary tables. Genes are given as human symbols even where the study used another organism, and not in the table's order.

Column: CAS-116-3376-s011.xlsx-Differentially_expressed_genes-TableS3_Differentially_expressed_genes
Genes (1271): A4GALT ABCB8 ABHD4 ABL2 ABRAXAS2 ACAA2 ACADSB ACAT2 ACBD6 ACLY ACSL3 ACTR1A ADAM12 ADD2 ADIPOR2 ADISSP ADNP ADSL AFAP1L2 AFG3L2 AGA AGAP3 AGPS AGRN AIMP1 AIMP2 AKAP12 ALDH1A1 ALDH1B1 ALDH3B1 ALDOA ALG11 ALKBH5 ALPK1 ALYREF AMFR ANKMY1 ANKRD28 ANKRD49 ANKRD9 ANP32A ANXA6 AP1M1 AP3M1 AP4M1 APOL6 APOOL APRT ARB2A ARFIP1 ARGLU1 ARHGAP5 ARHGEF10 ARHGEF39 ARL14EP ARL4C ARL5B ARMCX5 ASAH1 ASCC3 ASXL1 ATAD3A ATAD3B ATG14 ATOH8 ATOX1 ATP1B3 ATP5F1B ATP5MC1 ATP5MC3 ATP5ME ATP5MF ATP5MJ ATP6V0A1 ATP6V0E2 ATP6V1C1 ATP6V1E1 ATP6V1F ATP8B3 ATP9B ATXN2L AURKA AURKB B2M B4GALT2 BACH1 BAX BAZ2B BBOF1 BCAT2 BCL2L12 BCL3 BCLAF1 BCLAF3 BDP1 BEX5 BIRC5 BIVM BLTP1 BLTP2 BLZF1 BMS1 BNIP1 BOLA2B BOLA3 BOP1 BORA BPNT1 BRD8 BSG BTBD8 BUD23 BYSL C11orf68 C12orf75 C18orf32 C19orf25 C1GALT1C1 C1QBP C21orf91 C2CD4C C2orf68 C4orf33 C6orf62 C8orf44-SGK3 C9orf72 C9orf78 CA11 CA12 CAD CALCOCO1 CALD1 CAMKK1 CAMLG CAMTA1 CAPRIN2 CARD10 CARMIL2 CASKIN2 CASP3 CASP4 CASP8 CAV1 CAVIN3 CBLB CBR1 CBX1 CCAR1 CCDC106 CCDC167 CCDC51 CCDC71L CCDC82 CCDC86 CCDC88A CCDC90B CCDC91 CCDC97 CCL2 CCNA2 CCNB1 CCNB1IP1 CCNB2 CCND3 CCNG1 CCNG2 CCNK CCNQ CCT7 CD109 CD320 CD68 CD81 CDC20 CDC25A CDC37L1 CDC42EP1 CDC42EP4 CDC45 CDC50A CDC6 CDCA2 CDCA3 CDCA8 CDK16 CDK2 CDK4 CDK5RAP3 CDKN1A CDKN3 CDT1 CEBPZOS CENPA CENPB CENPM CEP112 CEP120 CEP152 CEP162 CEP20 CEP55 CERS1 CETN2 CFAP36 CHAF1A CHCHD1 CHCHD7 CHD2 CHD3 CHGB CHIC2 CHMP1B CHMP2A CHMP3 CIB1 CIP2A CISD3 CKAP2 CKAP4 CKLF CKS1B CKS2 CLCN3 CLDND1 CLGN CLK1 CLPTM1L CLU CMC1 CNN3 CNRIP1 CNTRL COA4 COASY COLGALT1 COPB2 COPS2 COPS5 COPS9 COQ10B COTL1 COX17 COX8A COXFA4 COXFA4L3 CPEB4 CPNE3 CPQ CPTP CRMP1 CRTC1 CSK CSNK1G2 CSRP2 CTDNEP1 CTDSP2 CTNNAL1 CTNND1 CTSO CTTNBP2NL CUL3 CWC15 CXADR CXCL16 CYB5A CYSTM1 DARS2 DAXX DAZAP1 DAZAP2 DBI DBT DCAF16 DCP1B DCTN6 DCXR DDIT4 DDT DDX1 DDX5 DDX60 DEK DENND4C DEPDC1 DEPP1 DHCR24 DHCR7 DHRS12 DHRS7 DHX30 DHX34 DLG1 DNAAF4 DNAJA3 DNAJB4 DNAJB9 DNAJC18 DNAJC5 DNASE2 DNMT1 DOLPP1 DRC9 DSCC1 DTYMK DVL1 DYNC2I2 DZANK1 E2F3 E2F4 EAF2 EAPP EBP ECHDC1 ECI1 EDIL3 EFCAB11 EFCAB7 EFHC1 EGR1 EIF1 EIF2A EIF2S3 EIF3E EIF3G EIF3J EIF4EBP1 EIF4G1 EIF4G2 ELAVL1 ELL EMC2 EMC8 ENC1 ENTR1 EPAS1 EPHX1 ERGIC1 ERGIC2 ERLEC1 ERV3-1 ESF1 ETFB ETFRF1 ETNK1 ETV1 F12 FAM120C FAM131A FAM131C FAM174A FAM177A1 FAM3C FAM81A FANCG FAS FASN FBL FBLN1 FBXL20 FBXO32 FBXO8 FCF1 FDFT1 FDPS FER FHL2 FIBCD1 FIG4 FITM2 FKBP4 FKBP8 FOS FOSB FOSL2 FOXM1 FRA10AC1 FSCN1 FSD1 FUS FXYD5 GAA GABARAPL1 GABBR1 GADD45A GALK2 GALNT2 GARS1 GCLM GDI1 GEMIN4 GFPT2 GHDC GINS1 GINS2 GLIPR1 GLOD4 GM2A GMNN GMPS GNB2 GNE GNPDA2 GNPTAB GOLGA2 GOLGA8A GOLGA8B GOLGB1 GON4L GOSR1 GPCPD1 GPR137C GPT2 GRAMD1A GRN GRPEL1 GTF2A2 GTF2B GTF2H5 GTF3A H1-10 H1-2 H1-5 H2AC11 H2AC12 H2AC13 H2AC14 H2AC15 H2AC16 H2AC21 H2AC25 H2AC4 H2AX H2BC10 H2BC11 H2BC12 H2BC13 H2BC14 H2BC15 H2BC17 H2BC18 H2BC21 H2BC26 H2BC3 H2BC5 H2BC6 H2BC7 H2BC8 H2BC9 H3C1 H3C10 H3C11 H3C12 H3C13 H3C2 H3C3 H3C4 H3C7 H3C8 H4C1 H4C12 H4C13 H4C2 H4C3 H4C4 H4C5 H4C8 H4C9 H6PD HBP1 HDAC9 HDGF HDGFL2 HERPUD1 HES1 HIPK1 HIRIP3 HLA-B HLA-C HLA-E HMBS HMGA1 HMGB2 HMGN1 HMGN5 HMOX1 HNRNPAB HNRNPD HNRNPK HNRNPL HPCAL1 HRAS HSD17B11 HSP90AA1 HSPA13 HSPA1B HSPA8 HSPBP1 ID1 ID3 ID4 IFI16 IFI6 IFITM2 IFNGR2 IFRD2 IFT27 IFT43 IFT80 IK IKZF5 IL13RA2 IL18 ILF2 ILK ILKAP IMP3 IMPA1 IMPDH1 ING3 INSIG1 INTS11 INTS5 IPO4 IRAK1 IRF2BP2 ISOC1 ISOC2 IST1 ITGB3BP JKAMP JMJD1C JMJD4 JMY JPT1 JPT2 KCTD18 KDM4B KIAA1143 KICS2 KIF18B KIF20B KIF22 KIFC1 KIZ KLF16 KLHL20 KLHL24 KLHL28 KNSTRN KPNA2 KRCC1 KRR1 KTN1 LACC1 LACTB LAMB3 LAMTOR3 LAMTOR4 LANCL1 LAPTM4A LARP7 LAT2 LBR LENG8 LEO1 LETMD1 LGALS1 LGALS3BP LIN7C LINS1 LMNB1 LMNB2 LOC128125814 LOC128125822 LOXL2 LRP3 LRPAP1 LRR1 LSM14A LSM7 LSS LTA4H LTN1 LUC7L3 LY96 MAGEA3 MAGED2 MALL MAP2K2 MAP2K3 MARCKSL1 MARK3 MATR3 MAZ MBD3 MCM4 MCM7 MCMBP MCRIP2 MDH1 MDH2 ME1 ME2 MECR MED6 MED7 MEN1 METTL26 MFAP1 MFAP3 MFSD8 MGRN1 MIER1 MIF MIPOL1 MIX23 MLLT1 MMAB MNX1 MON2 MPST MR1 MRE11 MRPL11 MRPL12 MRPL14 MRPL20 MRPL33 MRPL4 MRPL48 MRPL52 MRPL57 MRPS11 MRPS12 MRPS16 MRPS2 MRPS24 MRPS27 MRPS31 MRPS34 MRRF MRTO4 MSL1 MT-ATP8 MT-CO2 MT-CYB MT-ND1 MTA2 MTERF1 MTERF3 MTFP1 MTLN MTM1 MTMR11 MTURN MVD MVK MXD3 MYBL2 MYCBP MYO1C MZT2A MZT2B N4BP2 N4BP2L2 N4BP3 NAA10 NAA38 NAB2 NADK NAT1 NBDY NBL1 NCAPG NCAPH NCS1 NDEL1 NDOR1 NDRG3 NDST1 NDUFA13 NDUFA2 NDUFA3 NDUFA5 NDUFA6 NDUFAF3 NDUFB1 NDUFB4 NDUFC1 NDUFS3 NDUFS6 NDUFS7 NDUFV2 NDUFV3 NEDD8 NEK2 NEK6 NEMF NET1 NF2 NFKBID NFU1 NFX1 NHP2 NICOL1 NLE1 NMI NOAZFP NOC2L NOCT NOL9 NOP10 NOP56 NOP9 NPM1 NPM3 NSDHL NSRP1 NSUN3 NT5DC2 NTMT1 NUB1 NUCB2 NUDT19 NUDT3 NUDT8 NUP155 NUP214 NUP50 NUP54 NUP88 NUP93 NUPR1 NXN NXT1 OAZ1 OAZ2 ODC1 ODF2L OGA OLA1 ORC3 ORMDL2 OS9 OSBPL5 OST4 OSTC PAM16 PATZ1 PBLD PBXIP1 PCBP1 PCDH15 PCDHB2 PCM1 PCMTD2 PCYT2 PDCD2 PDCD4 PEG10 PER1 PET100 PEX1 PEX2 PFAS PFDN4 PFDN6 PFKFB3 PFKP PGAM1 PGAM5 PGAP3 PGM3 PGPEP1 PHAX PHC3 PHF19 PHF3 PHKG2 PHLDA2 PHOSPHO2 PIAS1 PIBF1 PICK1 PIGF PIGN PIK3C3 PINK1 PIP4K2C PITX1 PJA2 PKD2 PKMYT1 PLAC8 PLAUR PLD3 PLEKHA4 PLEKHJ1 PLIN3 PLK1 PML PMPCB PNISR PNPLA8 POC1A POLD1 POLDIP2 POLE2 POLK POLR1H POLR2D POLR2F POLR2G POLR2I POLR2J POLR2K POLR2L POLR3GL POLR3H POP5 POP7 PPAN-P2RY11 PPFIBP1 PPIL3 PPIL4 PPIP5K2 PPM1G PPP1R14B PPP1R3B PPP2R5D PPP3CB PPP3R1 PPP4R3B PRADC1 PREP PREPL PREX1 PRICKLE1 PRKAG1 PRKCA PRMT7 PROCR PROSER1 PRPF19 PRPF38A PRPF38B PRPSAP1 PRR13 PSAT1 PSMA7 PSMB8 PSMB9 PSMC1 PSMC6 PSMD3 PSME2 PSTK PTDSS2 PTGES2 PTOV1 PTTG1 PUM3 PUSL1 PWWP3A PXN PYCR1 PYGB QSER1 RAB11FIP2 RAB21 RAB2B RAB34 RABGAP1L RABGGTB RABL6 RAD54L RALGAPA1 RANBP3 RANGAP1 RASL11A RASSF7 RB1CC1 RBIS RBKS RBM3 RBM33 RCC2 RDH13 RECQL4 REEP4 RFX2 RGS5 RIGI RNASEH2A RNASEH2C RNASEK RNF11 RNF122 RNF126 RNF141 RNF146 RNF169 RNF20 RNF7 RNH1 RNMT RNPC3 ROBO2 ROMO1 RPAIN RPF2 RPL17 RPL22L1 RPL24 RPL26 RPL27A RPL3 RPL30 RPL32 RPL34 RPL36 RPL37A RPL38 RPL39 RPL41 RPL6 RPL7 RPL7L1 RPLP2 RPS13 RPS15A RPS19BP1 RPS2 RPS21 RPS24 RPS3A RPS4X RPS6 RPS6KA6 RRM2 RRP1B RRP36 RRP7A RRP9 RSL24D1 RSRC1 RSRP1 RUBCN RUVBL2 RXRA RXRB SAC3D1 SAP30L SCARB1 SCD SCNM1 SCOC SCP2 SCPEP1 SCRIB SDCBP SDCCAG8 SEC24D SEC31A SEL1L SELENOW SEMA4B SEMA6B SENP3 SENP6 SEPTIN7 SERF2 SERINC1 SETD5 SF3B1 SFXN1 SGCB SH3BGRL SH3KBP1 SHOC1 SHOC2 SIN3B SIVA1 SKA2 SKP2 SLC12A4 SLC16A3 SLC19A1 SLC1A5 SLC25A1 SLC25A10 SLC25A14 SLC25A22 SLC25A24 SLC25A3 SLC25A51 SLC27A4 SLC29A1 SLC29A2 SLC35C1 SLC35F2 SLC39A3 SLC43A2 SLC4A2 SLC5A6 SLC7A6 SLCO4A1 SLFN11 SLU7 SLX9 SMAD6 SMARCE1 SMIM14 SMIM30 SMOC1 SNAP23 SNRNP70 SNW1 SNX16 SNX17 SOCS3 SP2 SPATA13 SPATA6L SPR SPSB1 SPTLC1 SREBF1 SREBF2 SRGN SRRM1 SRSF10 SRSF2 SRSF5 SRSF9 SRXN1 SSH2 SSNA1 SSR3 SSRP1 STARD13 STARD8 STEAP1 STMP1 STRAP STX16 STXBP3 STYX SUB1 SUFU SURF2 SYDE1 SYF2 SYNE1 SYNJ2 SYPL1 TAB3 TACC3 TAF13 TALDO1 TAPBP TAPBPL TARBP2 TASP1 TATDN1 TAX1BP1 TBL1XR1 TBXA2R TCEAL1 TCEAL4 TCEAL8 TCP1 TEAD4 TEDC2 TEP1 TFDP1 TFPI TFRC TGDS TGFBI TGIF2 TGM2 TGOLN2 THRAP3 TIAL1 TIMM10 TIMM44 TIMM8B TK1 TKT TLE1 TLE5 TMA7 TMEM131 TMEM132A TMEM160 TMEM167B TMEM192 TMEM201 TMEM237 TMEM242 TMEM243 TMEM39B TMEM50B TMEM54 TMEM59 TMEM68 TMEM69 TMEM74 TMEM87A TMEM91 TMEM97 TMPRSS15 TNNT1 TOMM40 TONSL TOP1 TOR3A TP53I11 TP53I3 TPI1 TPM2 TPX2 TRA2B TRAF2 TRAF3IP2 TRAF7 TRAPPC6A TRDMT1 TRIM28 TRIM33 TRIM38 TRIM4 TRIM44 TRIP11 TRIP13 TRMT61A TROAP TSC22D1 TSG101 TSLIG1 TSNAX TSPYL2 TTC8 TTF1 TTLL5 TTPA TUBA1B TUBB4B TUBG1 TUSC2 TVP23B TXN TXN2 TXNDC17 TXNDC5 TXNDC9 TXNL4A TXNRD1 TZMP1 U2AF2 UBC UBE2C UBE2E1 UBE2G1 UBE2G2 UBE2H UBE2I UBE2S UBE2V2 UBE3B UBE4A UBL5 UBLCP1 UCHL3 UFC1 UFL1 UFM1 UHRF1 UNG UNKL UPP1 UQCC2 UQCC3 UQCC5 UQCR10 UQCR11 UQCRB UQCRC1 UQCRQ USP11 USP30 UTP14A UXS1 VAMP2 VAPA VARS1 VEPH1 VGF VIM VMA21 VOPP1 VPS16 VPS29 VPS4A VPS51 WARS2 WASHC3 WBP11 WDFY3 WDR18 WDR45 WDR5 WDR77 WDR82 WDTC1 WIZ WNT9A WRAP53 WSB1 WSB2 XPC XPO6 XRCC4 XRN1 YBX3 YIPF3 YPEL5 ZBTB20 ZBTB46 ZC2HC1A ZC3H13 ZC3H14 ZC3H7B ZCCHC7 ZDHHC21 ZFAND1 ZFAND2B ZFP36 ZFTA ZFTRAF1 ZKSCAN8 ZMAT2 ZMAT3 ZMYM6 ZMYND19 ZNF100 ZNF107 ZNF138 ZNF14 ZNF207 ZNF25 ZNF277 ZNF28 ZNF33B ZNF345 ZNF512 ZNF529 ZNF638 ZNF680 ZNF682 ZNF695 ZNF708 ZNF761 ZNF766 ZNF91 ZNF93 ZNG1C ZNHIT1 ZRANB2 ZRSR2

Column: CAS-116-3376-s011.xlsx-Stress-related_genes_in_DEGs-TableS3_Stress-related_genes_in_DEGs
Genes (111): ACLY ADAM12 ATG14 ATP5MC1 ATP5MC3 ATP5ME ATP6V0E2 AURKA AURKB B2M BAX BCL3 BCLAF1 BIRC5 CASP3 CASP8 CAV1 CCL2 CCNA2 CCNB1 CCNB2 CD109 CD81 CDC20 CDC45 CDK2 CDKN1A CDKN3 COX17 COX8A CTNNAL1 CXCL16 DDIT4 DHCR24 DHCR7 EIF4EBP1 EIF4G1 EIF4G2 FASN FER FOS FOSB FOSL2 FOXM1 GADD45A GCLM H2AX HLA-B HLA-C HMOX1 HSPA1B HSPA8 IFI16 IFI6 IFITM2 IFNGR2 ILF2 IRAK1 IRF2BP2 ITGB3BP LOXL2 LSS MCM4 MCM7 ME1 NDUFA13 NDUFA6 NDUFB1 NDUFS6 NDUFV2 NFKBID NPM1 NUPR1 PDCD4 PLAUR PLK1 POLD1 POLE2 PPIL3 PRKAG1 PSMD3 RPL30 RPS21 RRM2 SCD SELENOW SIN3B SLC16A3 SLC1A5 SLC27A4 SLC4A2 SMARCE1 SOCS3 SREBF1 SREBF2 SYPL1 TEAD4 TMEM87A TNNT1 TOP1 TP53I11 TP53I3 TRIM38 TSC22D1 TXN TXN2 TXNDC9 UBE2G1 UBE2G2 UBE2S VIM
